Paper: PMC10970279
Gene lists read by software from the paper's tables and supplementary files (Rummagene). Names were converted to human gene symbols, whatever the organism studied; row order is not kept.

Column: genes-15-00313.nxml-Table_2-Gene_Symbol
Genes (7): OCA2, CAMK2D, FGF2, IGF2BP2, DGKB, LDB1, CDKAL1
